Source: Rummagene, which extracts columns of genes from supplementary tables. Genes are given as human symbols even where the study used another organism, and not in the table's order.

Genes (6): ACOX1, CD36, CD74, FAS, MIF, SCD
Column: Table_1.docx-0-Genes
Caption: blot as previously described (19). The primers and antibodies used are listed in the **Supplementary Table**  Click here for additional data file

Genes (7): BAD, BAX, BCL2, CD74, MAP2K4, MAPK8, MIF
Column: Table_1.docx-2-Antibodies
Caption: blot as previously described (19). The primers and antibodies used are listed in the **Supplementary Table**  Click here for additional data file

Paper: PMC9485555
